Source: Rummagene, which extracts columns of genes from supplementary tables. Genes are given as human symbols even where the study used another organism, and not in the table's order.

Genes (2248): AAAS AAMP AAR2 AARS1 AARS2 AARSD1 AASDHPPT ABCA3 ABCB10 ABCB6 ABCB7 ABCC1 ABCC5 ABCD1 ABCD3 ABCE1 ABCF1 ABCF2 ABCF3 ABHD10 ABHD14B ABRAXAS2 ACAA2 ACACA ACAD9 ACADM ACADVL ACAT1 ACAT2 ACBD3 ACIN1 ACLY ACO1 ACO2 ACOT13 ACOT7 ACOT9 ACOX1 ACP1 ACSL1 ACSL3 ACSL4 ACTB ACTL6A ACTN1 ACTN4 ACTR1A ACTR2 ACTR3 ACY1 ADAM9 ADAR ADD1 ADH5 ADISSP ADNP ADNP2 ADPRS ADRM1 ADSL ADSS2 AFG3L2 AGK AGL AGO1 AGO2 AGPAT1 AGPS AGTRAP AHCTF1 AHCY AHCYL1 AHNAK AHNAK2 AHSA1 AIFM1 AIFM2 AIMP1 AIMP2 AIP AK1 AK3 AKAP8 AKR1A1 AKR1B1 AKR1C3 AKR1D1 AKR7A2 ALDH18A1 ALDH1B1 ALDH2 ALDH3A2 ALDH7A1 ALDH9A1 ALDOA ALDOC ALG1 ALG9 ALOX12B ALYREF AMDHD2 AMFR AMOT AMPD2 ANAPC1 ANAPC4 ANKZF1 ANXA1 ANXA11 ANXA3 ANXA4 ANXA5 ANXA6 ANXA7 AP1G1 AP1M1 AP1S1 AP2A1 AP2B1 AP2M1 AP3B1 AP3D1 AP3M1 AP3S1 APEH APEX1 APMAP APOD APRT AQR ARCN1 ARF4 ARF5 ARFGAP1 ARG1 ARGLU1 ARHGAP1 ARHGDIA ARHGEF2 ARID2 ARID3A ARID4A ARID4B ARIH2 ARL1 ARL2 ARL6IP5 ARL8B ARMC6 ARPC1A ARPC1B ARPC2 ARPC3 ARPC4 ASAH1 ASCC3 ASF1A ASH1L ASNS ASS1 ATAD1 ATAD2 ATAD2B ATAD3A ATAD3B ATAD5 ATF7 ATG9A ATIC ATL2 ATL3 ATN1 ATP11C ATP13A1 ATP1A1 ATP1B1 ATP1B3 ATP2A2 ATP2B1 ATP2B4 ATP5F1A ATP5F1B ATP5F1C ATP5MF ATP5MG ATP5PB ATP5PO ATP6AP1 ATP6AP2 ATP6V0A1 ATP6V0C ATP6V0D1 ATP6V1A ATP6V1B2 ATP6V1C1 ATP6V1H ATRX ATXN10 AUP1 AURKA AZGP1 B2M BABAM1 BAG2 BANP BAZ1A BAZ1B BAZ2A BCAP31 BCAT2 BCCIP BCLAF1 BCOR BCORL1 BCS1L BDH2 BEND3 BIRC6 BLMH BLVRA BLVRB BMS1 BNC2 BOLA2 BOP1 BPNT1 BPTF BRCA1 BRD4 BRD7 BRD8 BRI3BP BRIX1 BRMS1L BSG BTF3 BUB3 BUD23 C11orf98 C14orf93 C1orf35 C5orf24 CACTIN CACYBP CAD CALML5 CALR CAMK2D CAND1 CANX CAP1 CAPG CAPN1 CAPN2 CAPZA1 CAPZA2 CAPZB CARM1 CARS1 CASP14 CAT CAV1 CBFB CBR1 CBS CBX1 CBX3 CBX5 CCAR1 CCAR2 CCDC25 CCDC51 CCN1 CCT2 CCT3 CCT4 CCT5 CCT6A CCT7 CCT8 CD55 CD63 CD9 CDC123 CDC23 CDC37 CDC42 CDC5L CDC73 CDCA2 CDIPT CDK1 CDK2 CDK4 CDK5 CDK6 CDK9 CDKN2AIP CDSN CEBPA CEBPB CEBPD CEBPZ CENPB CENPC CENPV CERS2 CFAP20 CFL1 CFL2 CHAC2 CHAF1A CHAMP1 CHD1 CHD2 CHD4 CHD9 CHID1 CHORDC1 CIAO1 CIZ1 CKAP4 CKB CKMT1A CLCN7 CLIC1 CLIC4 CLP1 CLPB CLPP CLPTM1 CLPTM1L CLPX CLTC CLUH CMAS CMBL CMPK1 CNDP2 CNOT1 CNP COASY COIL COLGALT1 COPA COPB1 COPB2 COPE COPG1 COPG2 COPS2 COPS3 COPS5 COPS6 COPZ1 CORO1B CORO1C COTL1 COX15 COX20 COX4I1 CP CPA4 CPM CPNE1 CPNE3 CPOX CPS1 CPSF1 CPSF3 CPSF6 CPSF7 CPT1A CPT2 CRABP2 CREB3L2 CRTAP CRYZ CS CSDE1 CSE1L CSK CSNK1A1 CSNK1E CSNK2A2 CSNK2B CSRP1 CSTA CSTF1 CSTF3 CTBP1 CTBP2 CTCF CTH CTNNBL1 CTPS1 CTPS2 CTSA CTSD CTSZ CTTN CUL1 CUL2 CUL3 CUL4A CUX1 CWC22 CXCR4 CYB561D2 CYB5R1 CYB5R3 CYBA CYBRD1 CYC1 CYCS CYFIP1 CYP51A1 DAD1 DAP3 DARS1 DARS2 DAZAP1 DBN1 DBNL DBT DCAF1 DCD DCLRE1A DCPH1 DCPS DCTN1 DCTN4 DCTN5 DCTN6 DCXR DDAH1 DDB1 DDB2 DDI2 DDOST DDX1 DDX17 DDX18 DDX19A DDX20 DDX21 DDX23 DDX24 DDX27 DDX31 DDX39A DDX39B DDX42 DDX46 DDX47 DDX49 DDX5 DDX50 DDX52 DDX54 DDX56 DDX6 DECR1 DERL1 DHCR24 DHCR7 DHPS DHRS7 DHRS7B DHX15 DHX16 DHX30 DHX36 DHX37 DHX38 DHX8 DHX9 DIAPH1 DIMT1 DIP2B DIS3 DKC1 DLAT DLD DLST DMAP1 DNAAF5 DNAJA1 DNAJA2 DNAJA3 DNAJB1 DNAJC11 DNAJC7 DNM1L DNM2 DNMT1 DNPEP DNTTIP2 DPH5 DPM1 DPP3 DPP9 DPYSL2 DRG1 DRG2 DSC1 DSC3 DSG1 DSP DSTN DTD1 DTYMK DUS3L DUSP12 DUT DXO DYNC1H1 DYNC1I2 DYNC1LI2 DYNLL1 DYNLT1 EBNA1BP2 EBP ECH1 ECHDC1 ECHS1 ECI1 ECPAS EDC4 EEF1A2 EEF1D EEF1G EEF2 EFHD2 EFTUD2 EGFR EHD2 EHMT1 EIF2A EIF2AK2 EIF2B1 EIF2B2 EIF2B3 EIF2B4 EIF2B5 EIF2D EIF2S1 EIF2S2 EIF3A EIF3B EIF3D EIF3E EIF3F EIF3G EIF3H EIF3I EIF3L EIF3M EIF4A1 EIF4A3 EIF4E EIF4G1 EIF4G2 EIF4H EIF5A EIF5B EIF6 ELAC2 ELAVL1 ELOB ELOC ELOVL1 ELP1 ELP2 ELP3 EMC1 EMC8 EMD EMG1 EML4 ENO1 ENO2 ENOPH1 EP400 EPHX1 EPRS1 ERCC3 ERCC4 ERGIC1 ERLEC1 ERLIN2 ERMP1 ERP29 ERP44 ESD ESF1 ESRRA ESYT1 ESYT2 ETF1 ETFA ETHE1 ETV6 EWSR1 EXOC2 EXOC4 EXOSC10 EXOSC2 EXOSC3 EXOSC4 EXOSC7 EXOSC8 EYA4 EZR FABP5 FADS1 FAF2 FAH FAHD1 FAM120A FANCI FAR1 FARSA FARSB FASN FASTKD2 FASTKD4 FAU FBL FBXO2 FDPS FDXR FEN1 FERMT2 FH FIBP FKBP15 FKBP2 FKBP4 FKBP8 FLAD1 FLII FLNA FLNB FLNC FLOT1 FLOT2 FLVCR1 FLYWCH1 FN3K FOSL2 FOXC1 FOXC2 FOXP1 FOXP2 FSCN1 FTO FTSJ3 FUBP1 FUBP3 FUS FXR1 FXR2 G3BP1 G3BP2 G6PD GAK GALE GALK1 GALK2 GALM GALNT2 GANAB GAPDH GART GATAD2A GATAD2B GBA1 GBE1 GCLM GCN1 GDA GDI2 GDPD3 GEMIN4 GEMIN5 GET3 GET4 GFM1 GFPT1 GFUS GGCT GGCX GGH GHITM GIPC1 GLDC GLMN GLO1 GLOD4 GLRX3 GLS GLUL GLYR1 GMDS GMPR2 GMPS GNA11 GNA13 GNAI1 GNAI2 GNAI3 GNAS GNB1 GNB2 GNL1 GNL2 GNL3 GNPDA1 GNPNAT1 GOLIM4 GOLT1B GON4L GOT1 GOT2 GPATCH4 GPD2 GPI GPRC5A GPS1 GRHPR GRWD1 GSDMA GSDME GSK3B GSPT1 GSR GSS GSTCD GSTK1 GSTM3 GSTO1 GTF2I GTF2IRD1 GTF3C1 GTF3C4 GTF3C5 GTPBP10 GTPBP4 GUK1 GYS1 H1-0 H1-1 H1-10 H1-2 H1-4 H1-5 H3-7 H4C1 HACD2 HACD3 HACL1 HACL2 HADH HADHA HADHB HAGH HAL HARS1 HAT1 HAX1 HBS1L HCFC1 HCFC2 HDAC1 HDAC2 HDHD5 HDLBP HEATR1 HEATR5A HEBP1 HIBCH HIGD1A HINT1 HINT2 HK1 HK2 HLA-A HLA-B HLA-C HM13 HMBOX1 HMGCS1 HNF1B HNRNPA0 HNRNPA2B1 HNRNPA3 HNRNPAB HNRNPD HNRNPDL HNRNPF HNRNPH1 HNRNPH2 HNRNPH3 HNRNPK HNRNPL HNRNPLL HNRNPM HNRNPR HNRNPU HNRNPUL1 HNRNPUL2 HOMER3 HOMEZ HP1BP3 HPDL HPF1 HPRT1 HS2ST1 HSD17B10 HSD17B11 HSD17B12 HSD17B4 HSDL2 HSF1 HSF2 HSP90AA1 HSP90AB1 HSP90B1 HSPA14 HSPA4 HSPA4L HSPA5 HSPA8 HSPA9 HSPB1 HSPD1 HSPH1 HTATIP2 HTRA2 HUWE1 HYOU1 IARS1 IARS2 IDE IDH1 IDH2 IDH3A IDH3B IDH3G IDI1 IFI35 IFIT5 IGF2BP1 IGF2BP3 IGF2R IK IL18 ILF2 ILF3 ILK ILKAP IMMT IMP4 IMPA1 IMPA2 IMPDH1 IMPDH2 INF2 INPPL1 INTS3 INTS4 IPO4 IPO5 IPO7 IPO9 IQGAP1 IRF2 IRF2BP1 IRF2BP2 IRF2BPL ISOC1 ISYNA1 ITGA2 ITGB1 ITPA ITPR1 JAGN1 JUNB JUND JUP KARS1 KCMF1 KCTD1 KCTD15 KDM1A KDM2B KDM5A KDM5B KDM5C KHDRBS1 KHSRP KIAA1958 KIDINS220 KIF21A KIF23 KIF2A KIF4A KIF5B KIFBP KLF5 KMT2A KMT2D KNL1 KNOP1 KPLCE KPNA1 KPNA2 KPNA3 KPNA4 KPNA6 KPNB1 KPRP KRR1 KRT1 KRT18 KYAT3 KYNU L3MBTL2 LAMB1 LAMP1 LANCL1 LAP3 LARP1 LARP4 LARP4B LARP7 LARS1 LAS1L LASP1 LBR LCLAT1 LCN1 LDHA LDHB LGALS1 LGALS3 LGALS7 LIG3 LIMA1 LIN37 LLPH LMAN1 LMAN2 LMAN2L LMNA LMNB1 LMNB2 LMO7 LONP1 LPCAT3 LPGAT1 LRBA LRIF1 LRPPRC LRRC40 LRRC57 LRRC8E LRWD1 LSM12 LSM2 LTA4H LTF LTV1 LUC7L2 LYAR LYPLA1 LYZ M6PR MACROH2A1 MAD2L1 MAFF MAFG MAFK MAGED2 MAGOHB MAGT1 MAK16 MAN2A1 MAP2K1 MAP2K2 MAP2K3 MAP4 MAP7 MAPK1 MAPK14 MAPK3 MAPRE2 MARCHF5 MAT2A MAT2B MATR3 MBD1 MBD3 MBIP MBOAT7 MCM2 MCM3 MCM4 MCM5 MCM6 MCM7 MCU MDC1 MDH1 MDH2 ME1 ME2 MECOM MED14 MED7 MEMO1 MEPCE METAP1 METAP2 METTL1 METTL13 MGA MGST1 MGST3 MIS18BP1 MISP MITF MKI67 MLEC MLF2 MLKL MMS19 MOGS MORC2 MORC3 MORC4 MOV10 MPC2 MPDU1 MPG MPHOSPH10 MPST MRE11 MRI1 MRM1 MRPL13 MRPL14 MRPL15 MRPL16 MRPL18 MRPL19 MRPL2 MRPL20 MRPL21 MRPL22 MRPL24 MRPL3 MRPL37 MRPL38 MRPL39 MRPL4 MRPL45 MRPL46 MRPL48 MRPL9 MRPS2 MRPS22 MRPS27 MRPS30 MRPS5 MRPS9 MRTO4 MSANTD4 MSH2 MSH6 MSI2 MSN MSTO1 MT-CO2 MT-CO3 MT-ND4 MT-ND5 MTA1 MTA2 MTAP MTARC1 MTCH2 MTHFD1 MTHFD1L MTHFD2 MTOR MTR MTREX MTRR MTX1 MVB12A MVK MVP MYADM MYBBP1A MYBL2 MYDGF MYG1 MYH10 MYH14 MYH9 MYO1B MYO1C MYO1E MYOF NAA10 NAA15 NAA25 NAA50 NAB1 NACA NACC1 NADK2 NAE1 NAF1 NAGK NAMPT NANS NARS1 NARS2 NAT10 NAXE NBAS NCAPD2 NCAPG NCAPH NCBP1 NCBP2 NCBP3 NCCRP1 NCEH1 NCKAP1 NCLN NCOA5 NCOR1 NCSTN NDC1 NDUFA10 NDUFA13 NDUFA9 NDUFAF3 NDUFB11 NDUFB5 NDUFS1 NDUFS2 NDUFS3 NDUFS7 NDUFV1 NDUFV2 NEMF NFAT5 NFIC NFIL3 NFRKB NFS1 NFXL1 NGDN NHP2 NIBAN2 NIF3L1 NIFK NIP7 NIPBL NIPSNAP1 NIPSNAP2 NIT1 NIT2 NLE1 NME1 NMT1 NNT NOB1 NOC2L NOC3L NOL10 NOL11 NOL6 NOL9 NOLC1 NOMO1 NONO NOP16 NOP2 NOP53 NOP56 NOP58 NOSIP NPEPPS NPLOC4 NPM1 NPM3 NQO1 NQO2 NRAS NRBP1 NRDC NRIP1 NSA2 NSD3 NSDHL NSF NSUN2 NT5C2 NT5DC1 NTMT1 NTPCR NUBP1 NUBP2 NUCLEOLIN NUDC NUDT16L1 NUDT21 NUDT5 NUMA1 NUP107 NUP133 NUP153 NUP155 NUP160 NUP188 NUP205 NUP210 NUP214 NUP37 NUP43 NUP50 NUP85 NUP93 NUP98 NXF1 NXN OAT OGA OGDH OGFOD1 OGT OLA1 OPA1 ORC5 OSGEP OTUB1 OXA1L OXCT1 OXSR1 P3H1 P3H3 P4HA1 P4HB PA2G4 PAAF1 PABPC1 PABPC4 PAFAH1B1 PAFAH1B3 PAICS PALLD PAPSS1 PARK7 PARP1 PBRM1 PC PCBP1 PCBP2 PCF11 PCID2 PCK2 PCMT1 PCNA PCYOX1 PDCD11 PDCD6 PDCD6IP PDE12 PDE3A PDHA1 PDHB PDIA3 PDIA4 PDIA6 PDLIM3 PDLIM5 PDLIM7 PDS5A PDS5B PDXDC1 PDXK PEBP1 PEG10 PELO PELP1 PEPD PES1 PEX3 PFAS PFKFB2 PFKM PFKP PFN1 PFN2 PGAM1 PGAM5 PGD PGGT1B PGK1 PGLS PGM1 PGM2 PGM3 PGP PHB1 PHB2 PHF10 PHF14 PHF3 PHF6 PHGDH PHIP PHPT1 PIAS2 PIAS3 PIGK PIK3C2A PIK3C2B PIK3R4 PIP PIR PITHD1 PITPNA PITPNB PITRM1 PKM PKN2 PKP1 PLA2G4A PLAA PLD3 PLEC PLOD1 PLOD3 PLPBP PLRG1 PLS1 PLS3 PML PMM2 PMPCA PMPCB PMVK PNN PNO1 PNP PNPT1 POF1B POFUT1 POGZ POLD1 POLD2 POLD3 POLDIP2 POLR1A POLR1C POLR1F POLR1G POLR2A POLR2B POLR2C POLR2E POLR2H POLR3D POLR3E POLR3F POM121C PON2 POP1 POP4 POR PPA1 PPAN PPAT PPHLN1 PPIA PPIB PPID PPIF PPIH PPIL1 PPIL3 PPIL4 PPM1A PPM1G PPME1 PPOX PPP1CA PPP1CB PPP1CC PPP2CB PPP2R1A PPP2R2A PPP3CA PPP5C PPP6C PRAF2 PRDM2 PRDX1 PRDX2 PRDX3 PRDX4 PRDX5 PRDX6 PREB PREP PREPL PRKACA PRKACB PRKAG1 PRKAR2A PRKCI PRKCSH PRKDC PRMT1 PRMT3 PRMT5 PRMT7 PROCR PRP4K PRPF19 PRPF3 PRPF31 PRPF4 PRPF40A PRPF6 PRPF8 PRPS1 PRPS2 PRPSAP1 PRPSAP2 PRXL2A PSAT1 PSIP1 PSMA1 PSMA2 PSMA3 PSMA4 PSMA5 PSMA6 PSMA7 PSMB1 PSMB2 PSMB3 PSMB4 PSMB5 PSMB6 PSMB8 PSMB9 PSMC1 PSMC2 PSMC3 PSMC4 PSMC5 PSMC6 PSMD1 PSMD10 PSMD11 PSMD12 PSMD13 PSMD14 PSMD2 PSMD3 PSMD5 PSMD6 PSMD7 PSME4 PSMG1 PSMG2 PSPC1 PSPH PTBP1 PTDSS1 PTDSS2 PTGES PTGES2 PTGES3 PTGR1 PTP4A1 PTPA PTPN11 PTPRF PTRH2 PUF60 PUM3 PURA PUS1 PUS7 PWP2 PYCR1 PYCR2 PYGL QDPR QNG1 QRICH1 QTRT1 QTRT2 RAB10 RAB11B RAB13 RAB14 RAB18 RAB1A RAB21 RAB24 RAB2A RAB35 RAB3GAP2 RAB4A RAB5A RAB5B RAB5C RAB6A RAB6C RAB7A RAB8A RAB9A RABGGTB RAC1 RACK1 RAD21 RAD50 RAE1 RAI1 RALA RALB RALY RAN RANBP2 RANBP3 RANGAP1 RAP1B RAP2C RARS1 RBBP4 RBBP6 RBBP7 RBM12B RBM14 RBM15 RBM19 RBM22 RBM25 RBM26 RBM27 RBM28 RBM34 RBM39 RBM47 RBMX RBMXL1 RBX1 RCC1 RCC1L RCC2 RCL1 RCOR1 RCOR3 RDH10 RDH11 RDX RECQL REEP5 RELA RER1 RETSAT RFC1 RFC2 RFC3 RFC5 RHEB RHOA RHOC RHOF RHOG RICTOR RIF1 RLF RNASE7 RNASEH2A RNH1 RNMT RNPEP RO60 ROCK2 RP2 RPA1 RPA2 RPF1 RPF2 RPL10A RPL11 RPL12 RPL13 RPL13A RPL14 RPL15 RPL17 RPL18 RPL18A RPL19 RPL21 RPL22 RPL23 RPL23A RPL24 RPL26 RPL26L1 RPL27 RPL27A RPL28 RPL29 RPL3 RPL30 RPL31 RPL32 RPL34 RPL35 RPL35A RPL36 RPL36A RPL36AL RPL37 RPL37A RPL38 RPL4 RPL5 RPL6 RPL7 RPL7A RPL7L1 RPL8 RPL9 RPN1 RPN2 RPP30 RPS10 RPS11 RPS12 RPS13 RPS14 RPS15 RPS15A RPS16 RPS17 RPS18 RPS19 RPS2 RPS20 RPS21 RPS23 RPS24 RPS25 RPS27 RPS3 RPS3A RPS4X RPS6 RPS6KA3 RPS7 RPS8 RPS9 RPSA RRAS RRAS2 RRBP1 RREB1 RRM1 RRM2 RRP12 RRP15 RRP1B RRP9 RRS1 RSBN1 RSF1 RSL1D1 RSL24D1 RSU1 RTCA RTCB RTF2 RTN3 RTN4 RUVBL1 RUVBL2 S100A16 S100A7 S100A8 S100A9 SACM1L SAE1 SAFB SAFB2 SALL4 SAMHD1 SAMM50 SAP130 SAP18 SAR1A SAR1B SARNP SART1 SART3 SATB1 SATB2 SBDS SBNO1 SBSN SCAF11 SCAMP1 SCAMP2 SCAMP3 SCCPDH SCD SCFD1 SCML2 SCP2 SCRN1 SDCBP SDF2L1 SDHA SDHB SEC11A SEC13 SEC22B SEC23A SEC23B SEC24A SEC24C SEC31A SEC61A1 SEC63 SEH1L SELENBP1 SELENOI SEPHS1 SEPTIN10 SEPTIN11 SEPTIN7 SEPTIN9 SERBP1 SERINC1 SERPINA12 SERPINB1 SERPINB12 SERPINB5 SERPINB6 SERPINB7 SERPINH1 SETD3 SETDB1 SF3A1 SF3A2 SF3B1 SF3B2 SF3B3 SF3B6 SFN SFPQ SFXN1 SHMT1 SHMT2 SHPRH SIN3A SIN3B SKIC3 SKIC8 SKIL SKP2 SLC12A2 SLC16A1 SLC16A3 SLC16A6 SLC16A7 SLC19A1 SLC1A5 SLC25A1 SLC25A10 SLC25A11 SLC25A12 SLC25A13 SLC25A24 SLC25A3 SLC25A4 SLC25A5 SLC25A6 SLC27A2 SLC27A4 SLC2A1 SLC30A1 SLC35B2 SLC35E1 SLC35F2 SLC35F6 SLC38A1 SLC38A2 SLC39A14 SLC39A7 SLC3A2 SLC4A1AP SLC4A2 SLC4A7 SLC7A2 SLC7A5 SLK SLTM SLX4 SMAP1 SMARCA1 SMARCA4 SMARCA5 SMARCC1 SMARCC2 SMARCE1 SMC1A SMC2 SMC3 SMC4 SMC6 SMCHD1 SMPD4 SMS SMU1 SMYD5 SND1 SNIP1 SNRNP200 SNRNP40 SNRNP70 SNRPA1 SNRPD1 SNRPD2 SNRPD3 SNRPE SNW1 SNX12 SNX2 SNX27 SNX3 SOAT1 SOD1 SOD2 SON SORD SP100 SP3 SPCS2 SPCS3 SPIN1 SPINDOC SPOUT1 SPR SPTBN1 SPTLC1 SPTLC2 SQOR SQSTM1 SRBD1 SRM SRP14 SRP19 SRP54 SRP68 SRP72 SRPK1 SRPRA SRPRB SRRM1 SRRM2 SRRT SRSF10 SRSF11 SRSF3 SRSF6 SRSF9 SSBP1 SSR1 SSR3 SSR4 SSRP1 SSU72 STAG1 STAG2 STAT1 STAT3 STOM STOML2 STRAP STT3A STT3B STXBP3 SUB1 SUCLA2 SUGT1 SUMF2 SUMO1 SUMO2 SUMO3 SUPT16H SUPT3H SUPT5H SUPT6H SUPT7L SUPV3L1 SURF4 SURF6 SUZ12 SYMPK SYNCRIP SYNGR2 SYPL1 TAF15 TALDO1 TAP1 TARBP1 TARDBP TARS1 TARS2 TASOR TASOR2 TATDN1 TBC1D15 TBCB TBCD TBL2 TBL3 TCAF1 TCERG1 TCF20 TCOF1 TCP1 TDG TECR TERF2IP TES TEX10 TFAP2A TFB2M TFCP2 TFG TFRC TGM1 TGM3 THADA THAP11 THEM6 THOC1 THOC2 THOC3 THOC6 THOP1 THRAP3 THUMPD1 TIA1 TIGAR TIMM21 TIMM23 TIMM44 TIMM50 TIMMDC1 TINF2 TIPRL TKT TLN1 TM4SF1 TM9SF1 TM9SF2 TM9SF3 TM9SF4 TMBIM6 TMCO1 TMED10 TMED2 TMED4 TMED5 TMED9 TMEM14C TMEM161A TMEM165 TMEM201 TMEM205 TMEM209 TMEM245 TMEM33 TMEM41B TMEM43 TMEM70 TMPO TMT1A TMX1 TMX2 TNFAIP2 TNPO1 TNPO3 TNRC18 TNRC6B TOMM20 TOMM22 TOMM40 TOP1 TOP2A TOP2B TOPORS TP53BP1 TP53I3 TPI1 TPP2 TPR TRA2A TRA2B TRAFD1 TRAM1 TRAP1 TRAPPC5 TRIM24 TRIM25 TRIM28 TRIM33 TRIP12 TRIP13 TRIP6 TRMT1 TRMT10C TRNT1 TRRAP TSEN34 TSFM TSG101 TSLIG3A TSN TSPO TSR1 TST TTC27 TTC38 TTLL12 TUBA1B TUBA4A TUBB TUBB3 TUBB4A TUBB4B TUBB6 TUBGCP2 TUFM TWF1 TWF2 TXN TXNDC17 TXNDC5 TXNL1 TXNRD1 TYMS U2AF1 U2AF2 U2SURP UAP1 UBA1 UBA2 UBA3 UBA5 UBAC2 UBE2D3 UBE2I UBE2K UBE2M UBE2O UBE2V1 UBE2Z UBE3C UBIAD1 UBLCP1 UBR4 UBR5 UCHL3 UCHL5 UCK2 UFD1 UFL1 UFSP2 UGDH UGGT1 UGP2 UIMC1 UMPS UNC45A UPF1 UPP1 UQCC1 UQCRC1 UQCRC2 URB1 URB2 UROD USO1 USP10 USP14 USP15 USP24 USP28 USP39 USP5 USP7 USP9X UTP14A UTP15 UTP18 UTP20 UTP25 UTP3 UTP4 UTP6 VAMP7 VARS1 VASP VAT1 VCP VDAC1 VDAC2 VDAC3 VIM VPS13C VPS26A VPS26B VPS29 VPS35 VPS45 VPS52 VTA1 WARS1 WASHC4 WDR1 WDR12 WDR18 WDR3 WDR36 WDR4 WDR43 WDR44 WDR46 WDR5 WDR6 WDR74 WDR75 WDR77 WDR82 WFS1 WIZ WLS XAB2 XPC XPNPEP1 XPO1 XPO5 XPOT XRCC5 XRCC6 XRN2 YARS1 YARS2 YEATS2 YIF1A YIPF3 YIPF5 YKT6 YLPM1 YTHDC1 YTHDC2 YTHDF2 YTHDF3 YWHAB YWHAE YWHAG YWHAH YWHAQ YWHAZ ZBTB2 ZBTB21 ZBTB33 ZBTB38 ZBTB4 ZBTB43 ZBTB44 ZBTB5 ZBTB9 ZC3H11A ZC3H13 ZC3H14 ZC3H18 ZC3HAV1 ZC3HAV1L ZC3HC1 ZEB1 ZEB2 ZFHX3 ZFR ZHX1 ZKSCAN1 ZMPSTE24 ZMYM1 ZMYM2 ZMYM3 ZMYM4 ZMYND11 ZMYND8 ZNF106 ZNF148 ZNF202 ZNF207 ZNF263 ZNF280C ZNF326 ZNF397 ZNF444 ZNF445 ZNF451 ZNF462 ZNF518A ZNF579 ZNF592 ZNF622 ZNF638 ZNF644 ZNF646 ZNF687 ZNF770 ZNF800 ZNF827 ZW10 ZYX ZZZ3
Column: 41467_2023_43751_MOESM7_ESM.xlsx-SENP5_targets-Unnamed_54; 41467_2023_43751_MOESM7_ESM.xlsx-SENP5_targets-Unnamed_78
Caption: least 1.5-fold enhanced upon loss of SENP5 (Fig. 2a–c and Supplementary Data 1 and **4**)  Supplementary Data 4

Paper: PMC10709353 (part 2 of 2)
